Paper: PMC8834018
Gene lists read by software from the paper's tables and supplementary files (Rummagene). Names were converted to human gene symbols, whatever the organism studied; row order is not kept.

Column: cells-11-00582.nxml--Gene
Caption: Supplementary Figures S1 and S2; insertions and deletions of all clones are listed in **Table 1**  Indels leading to premature stop codons in hit genesDKK3SLC22A1CSRP3PMM1DSC2COL4A1
Genes (6): COL4A1 CSRP3 DKK3 DSC2 PMM1 SLC22A1
